Paper: PMC3079067
Gene lists read by software from the paper's tables and supplementary files (Rummagene). Names were converted to human gene symbols, whatever the organism studied; row order is not kept.

Column: v1.xml-Table_2-Gene
Genes (6): PARP14, RRAS2, PARP10, HRAS, SOS1, NPR1
